Paper: PMC3493505
Gene lists read by software from the paper's tables and supplementary files (Rummagene). Names were converted to human gene symbols, whatever the organism studied; row order is not kept.

Column: pone.0049021.s004.xlsx-Merged_SH-SY5Y_and_STTG1-Gene_Symbol
Caption: a protein false discovery rate of less than 0.1% (95% confidence in peptide identification) (**Table S1**)  Excel files of peptide spectra data. There are 4 sheets to the file named Merged SH-SY5Y and STTG1 (all identified proteins in both cell lines), STTG1 (proteins identified only in STTG-1 cells, SH-SY5Y (proteins identified only in SH-SY5Y cells), and Merged PBS-S (proteins identified in the PBS-S fraction from both cell lines) that tabulate the spectra counts for the proteins identified in this study.(XLSX)  Click here for additional data file
Genes (855): AARS1 AATF ABCD3 ACLY ACO1 ACO2 ACOT7 ACP1 ACTA1 ACTN1 ACTN4 ACTR1A ACTR2 ACTR3 ADAR ADD1 AGK AHCY AHCYL1 AHNAK AHNAK2 AHSA1 AK1 AKR1B1 ALB ALDH3A1 ALDOA ALDOC ALKBH5 ANP32B ANP32E ANXA1 ANXA11 ANXA2 ANXA5 ANXA6 ANXA7 AP1B1 AP1S1 AP2A1 AP2M1 AP3D1 APEX1 APRT ARCN1 ARF3 ARF4 ARG1 ARHGAP17 ARHGDIA ARL3 ARPC1B ARPC2 ARPC4 ASNS ASPH ATAD2 ATAD3A ATIC ATP2A2 ATP5F1A ATP5F1B ATP5MF ATP6V1A ATP6V1E1 ATRX ATXN2L BAZ1B BLVRA BLVRB BRIX1 BYSL CACYBP CAD CALD1 CALR CALU CAND1 CANX CAP1 CAPN1 CAPN2 CAPZA1 CAPZB CARS1 CASP1 CASP14 CAST CAV1 CAVIN1 CBR1 CCAR2 CCT2 CCT3 CCT4 CCT5 CCT6A CCT7 CCT8 CDC37 CDC42 CDC5L CDK11A CDK6 CEBPZ CENPB CENPV CFL1 CFL2 CHD4 CIRBP CKAP4 CKB CLIC4 CLTC CMPK1 CNDP2 CNN2 CNP COIL COL1A1 COL5A1 COL6A1 COL6A2 COL6A3 COLGALT1 COPA COPB1 COPB2 COPG1 COPS7A COPZ1 COTL1 CPNE1 CPT1A CRMP1 CRNKL1 CRYAB CS CSE1L CSRP1 CTNND1 CTPS1 CTSD CTTN CUL4A CYCS CYFIP1 DARS1 DBN1 DBNL DCAF13 DCAKD DCLK1 DCTN1 DCX DDB1 DDOST DDX1 DDX10 DDX17 DDX18 DDX21 DDX24 DDX27 DDX31 DDX39A DDX3X DDX42 DDX5 DDX50 DDX52 DEK DHX15 DHX30 DHX9 DIS3 DKC1 DNM1L DNM2 DPM1 DPYSL2 DPYSL3 DPYSL5 DSP DSTN DUT DYNC1H1 DYNC1I2 EEA1 EEF1A1 EEF1B2 EEF1D EEF1G EEF2 EFHD2 EFTUD2 EHD2 EIF2AK2 EIF2S1 EIF3A EIF3B EIF3C EIF3I EIF3K EIF4A1 EIF4B EIF4G1 EIF4G2 EIF5A EIF6 ELAVL1 ELAVL4 ELOB EMD EMILIN1 EML1 EML4 ENAH ENO1 ENO2 EPRS1 ERAP1 ERP29 ESD ETF1 EXOSC10 EZR FASN FBL FEN1 FERMT2 FHL1 FKBP1A FKBP3 FKBP4 FKBP8 FKBP9 FLII FLNA FLNB FLNC FN1 FNDC3B FSCN1 FTL FTSJ3 FUBP1 FUBP3 FUS G6PD GANAB GAPDH GAR1 GART GCLC GCN1 GDI1 GDI2 GEMIN4 GET3 GLO1 GLRX3 GMFB GMPS GNL2 GNL3 GPI GPX4 GRB2 GSN GSPT1 GSR GSTM3 GSTO1 GSTP1 GTF2I GTF3C1 GTF3C3 GTF3C5 GTPBP4 H1-10 H1-4 H1-5 H2AZ2 H2BC13 H2BC21 H3-7 HACD3 HARS1 HDAC2 HDGF HDLBP HEATR1 HELLS HK1 HK2 HMGB1 HNRNPA0 HNRNPA1 HNRNPA2B1 HNRNPC HNRNPD HNRNPF HNRNPH1 HNRNPH2 HNRNPH3 HNRNPK HNRNPL HNRNPLL HNRNPM HNRNPU HNRNPUL1 HP1BP3 HPF1 HPRT1 HSD17B10 HSD17B12 HSP90AA1 HSP90AB1 HSP90B1 HSPA2 HSPA4 HSPA5 HSPA8 HSPA9 HSPB1 HSPBP1 HSPD1 HSPH1 HTRA1 HUWE1 HYOU1 IARS1 IDE IDH1 IDH2 IFI16 IGF2BP3 ILF2 ILF3 IMMT INTS3 IPO4 IPO5 IPO7 IPO9 IQGAP1 ISOC1 JUP KARS1 KCTD12 KHDRBS1 KHSRP KIF23 KIF5B KIF5C KIN KLC1 KPNA2 KPNB1 KRT1 KRT10 KRT13 KRT14 KRT16 KRT17 KRT2 KRT35 KRT5 KRT6A KRT80 KRT85 KRT86 KRT9 KTN1 KYNU LAP3 LARS1 LAS1L LASP1 LBR LDHA LDHB LGALS1 LGALS3 LIG3 LIMCH1 LMNA LMNB1 LRPPRC LRRC59 LSM2 LYAR MACROH2A1 MACROH2A2 MAD2L1 MAGED2 MAP1A MAP1B MAP4 MAPK1 MAPK14 MAT2A MATR3 MCM2 MCM3 MCM4 MCM5 MCM6 MCM7 MDH1 MDH2 METTL13 MGST3 MIF MKI67 MMP14 MRE11 MSH2 MSH6 MSI1 MSN MTAP MTDH MTHFD1 MVP MYBBP1A MYDGF MYEF2 MYG1 MYH10 MYH9 MYLK MYO1B MYO1C MYO5A NACA NAMPT NANS NAP1L1 NAP1L4 NARS1 NASP NAT10 NAXE NDUFA10 NEK6 NGDN NIBAN2 NIFK NKRF NNMT NOC2L NOC3L NOC4L NOL10 NOL6 NOL9 NOLC1 NONO NOP56 NOP58 NPEPPS NPM1 NQO1 NRAS NRDC NSA2 NSUN2 NSUN5 NUCLEOLIN NUDC NUDT21 NUDT5 NUMA1 NUP155 NUP210 NUP93 NXF1 OLA1 OTUB1 P3H1 P4HA1 P4HB PA2G4 PABPC1 PAFAH1B2 PAFAH1B3 PAICS PAK2 PALLD PARK7 PARP1 PARP4 PARP9 PBXIP1 PCBP1 PCBP2 PCNA PDCD11 PDCD6IP PDE5A PDIA3 PDIA4 PDIA6 PDS5B PEA15 PEBP1 PEPD PES1 PFAS PFKL PFKM PFKP PFN1 PFN2 PGAM5 PGD PGK1 PGLS PGM1 PHB2 PHGDH PHOX2A PKM PLA2G4A PLCG1 PLEC PLIN3 PLOD2 PLS3 PMVK POF1B PPIB PPM1G PPP1CA PPP1R7 PPP2R1A PRAME PRDX1 PRDX2 PRDX4 PRDX5 PRDX6 PRKAR1A PRKAR2B PRKCA PRKCSH PRKDC PRKRA PRPF31 PRPF6 PRPF8 PSIP1 PSMA1 PSMA2 PSMA3 PSMA4 PSMA5 PSMA6 PSMA7 PSMB1 PSMB2 PSMB3 PSMB4 PSMB5 PSMB6 PSMB7 PSMB8 PSMC5 PSMD1 PSMD11 PSMD2 PSMD3 PSME1 PSME2 PSME3 PTBP1 PTGES3 PTGR1 PUM3 PYGB RAB11B RAB1A RAB5C RAB7A RAC1 RACK1 RAD50 RALY RAN RANBP1 RAP1B RARS1 RBM12B RBM15 RBM28 RBM39 RBM4 RBMX RBP1 RCL1 RDX RFC1 RHEB RHOC RNGTT RNH1 RNPEP ROCK2 RPA1 RPF2 RPL10 RPL10A RPL11 RPL12 RPL13 RPL13A RPL14 RPL15 RPL17 RPL18 RPL18A RPL19 RPL22 RPL23 RPL24 RPL26L1 RPL27 RPL28 RPL3 RPL30 RPL31 RPL35A RPL36 RPL38 RPL4 RPL5 RPL6 RPL7 RPL7L1 RPL8 RPL9 RPLP0 RPN1 RPS10 RPS11 RPS13 RPS14 RPS15 RPS15A RPS16 RPS17 RPS18 RPS19 RPS2 RPS20 RPS23 RPS24 RPS25 RPS3 RPS3A RPS4X RPS6 RPS7 RPS8 RPS9 RPSA RRBP1 RRP1 RRP12 RRP1B RRP8 RRS1 RSL1D1 RSU1 RTN4 RUVBL1 RUVBL2 S100A11 S100A7 S100A8 S100A9 SAFB SAR1A SART1 SART3 SBDS SEC31A SEC61A1 SEPTIN11 SEPTIN7 SEPTIN9 SERPINB3 SERPINB6 SERPINH1 SET SF3A1 SF3B1 SF3B2 SF3B3 SFN SFPQ SFXN3 SH3BGRL SH3GLB1 SLC16A1 SLC25A1 SLC25A10 SLC25A11 SLC25A13 SLC25A3 SLC25A4 SLC25A5 SLC25A6 SMARCA4 SMARCA5 SMARCC2 SMC1A SMC2 SMC3 SMC4 SMU1 SND1 SNRNP200 SNRPD1 SNRPD2 SNX1 SNX3 SNX9 SOD1 SON SPAG9 SPTAN1 SPTBN1 SRM SRPRB SRRM2 SRRT SRSF1 SRSF6 SRSF7 SSB SSRP1 ST13 STAT1 STAT3 STBD1 STIP1 STMN1 STOM SUB1 SUGP2 SUN1 SUN2 SUPT16H SUPT5H SURF4 SYNCRIP SYNE2 TAGLN TAGLN2 TALDO1 TARDBP TARS1 TBCB TBL2 TCERG1 TCP1 TECR TEX10 TFCP2 TGFBI TGM3 TKT TLN1 TMCO1 TMEM33 TMOD1 TNC TNPO1 TNPO3 TNS3 TOP1 TOP2A TOP2B TPI1 TPM3 TPR TPT1 TRAM1 TRIM28 TSN TTLL12 TUBA1A TUBA1B TUBA4A TUBB TUBB2B TUBB3 TUBB4B TUFM TXN TXNRD1 TYMS UACA UBA1 UBA6 UBAP2L UBE2K UBE2L3 UBE2M UBE2N UBE2V2 UBTF UCHL1 UGGT1 UGP2 UHRF1 UPF1 USO1 USP11 USP5 UTP11 VARS1 VBP1 VCL VCP VDAC2 VDAC3 VIM VPS35 VRK1 WARS1 WDR1 WDR3 WDR46 XAB2 XPNPEP1 XPO1 XPO5 XRCC5 XRCC6 YARS1 YKT6 YWHAB YWHAE YWHAG YWHAH YWHAQ YWHAZ ZC3HAV1 ZNF512 ZYX

Column: pone.0049021.s004.xlsx-STTG1-Gene_Symbol
Genes (676): AARS1 ABCD3 ABHD12 ACLY ACO1 ACO2 ACP1 ACTA1 ACTN1 ACTN4 ACTR1A ACTR2 ADAR ADD1 ADH5 AGK AHCY AHCYL1 AHNAK AHNAK2 AK1 AKR1B1 ALB ALDH3A1 ALDOA ALDOC ALKBH5 ANP32B ANP32E ANXA1 ANXA11 ANXA2 ANXA5 ANXA6 ANXA7 AP1B1 AP1S1 AP2A1 AP2M1 APEX1 APRT ARCN1 ARF3 ARF4 ARG1 ARHGAP17 ARHGDIA ARPC1B ARPC2 ARPC4 ASPH ATAD2 ATAD3A ATIC ATP2A2 ATP5MF ATP6V1A ATP6V1E1 ATXN2L BAZ1B BLVRA BLVRB BYSL CACYBP CAD CALD1 CALR CALU CAND1 CANX CAP1 CAPN1 CAPN2 CAPZA1 CAPZB CARS1 CASP1 CASP14 CAST CAV1 CAV2 CAVIN1 CBR1 CCAR2 CCT2 CCT3 CCT4 CCT5 CCT6A CCT7 CCT8 CDC37 CDK6 CEBPZ CENPB CFL1 CFL2 CHD4 CKAP4 CKB CLIC4 CLTC CMPK1 CNDP2 CNN2 CNP COL1A1 COL5A1 COL6A1 COL6A2 COL6A3 COLGALT1 COPA COPB1 COPB2 COPG1 COPS7A COPZ1 COTL1 CPT1A CRYAB CSE1L CSRP1 CTNND1 CTPS1 CTSD CTTN CUL4A CYCS CYFIP1 DARS1 DBN1 DBNL DCLK1 DCTN1 DCUN1D5 DDB1 DDOST DDX1 DDX17 DDX18 DDX21 DDX24 DDX3X DDX5 DDX50 DHX15 DHX9 DNM2 DPM1 DPYSL2 DPYSL3 DSP DSTN DUT DYNC1H1 DYNC1I2 ECPAS EEA1 EEF1A1 EEF1B2 EEF1D EEF1G EEF2 EFHD2 EHD2 EIF3A EIF3B EIF3C EIF3K EIF4A1 EIF4A3 EIF4B EIF4G1 EIF4G2 EIF5A EIF6 ELAVL1 ELOB EMD EMILIN1 EML1 EML4 ENAH ENO1 ENO2 EPRS1 ERAP1 ERC1 ERP29 ESD ETF1 EZR FASN FBL FEN1 FERMT2 FHL1 FKBP1A FKBP3 FKBP4 FKBP9 FLII FLNA FLNB FLNC FN1 FNDC3B FSCN1 FTL FTSJ3 FUBP1 G6PD GANAB GAPDH GAR1 GCLC GCN1 GDI1 GDI2 GET3 GLO1 GLRX3 GMFB GMPS GPI GPX4 GSN GSPT1 GSR GSTM3 GSTO1 GSTP1 GTF2I GTF3C3 GTPBP4 H1-10 H1-4 H1-5 H2AZ2 H2BC13 H2BC21 HACD3 HARS1 HDGF HDLBP HK1 HK2 HMGB1 HNRNPA0 HNRNPA2B1 HNRNPA3 HNRNPC HNRNPD HNRNPF HNRNPH1 HNRNPH2 HNRNPH3 HNRNPK HNRNPL HNRNPM HNRNPU HNRNPUL1 HP1BP3 HPF1 HPRT1 HSD17B12 HSP90AA1 HSP90AB1 HSP90B1 HSPA2 HSPA4 HSPA5 HSPA8 HSPA9 HSPB1 HSPD1 HSPH1 HTRA1 HUWE1 HYOU1 IARS1 IDE IDH1 IFI16 IMMT IPO5 IPO7 IPO9 IQGAP1 ISOC1 JUP KARS1 KCTD12 KHSRP KIF5B KPNA2 KPNB1 KRT1 KRT10 KRT13 KRT14 KRT16 KRT17 KRT2 KRT5 KRT6A KRT80 KRT9 KTN1 KYNU LAP3 LARS1 LAS1L LASP1 LDHA LDHB LGALS1 LGALS3 LIMCH1 LMNA LRRC59 MACROH2A1 MAP1A MAP1B MAP4 MAPK1 MAPK14 MAT2A MATR3 MCM2 MCM3 MCM4 MCM6 MCM7 MDH1 MDH2 MIF MMP14 MSN MTDH MTHFD1 MVP MYBBP1A MYDGF MYG1 MYH9 MYLK MYO1C MYO5A NAA50 NACA NAMPT NANS NAP1L1 NAP1L4 NARS1 NAT10 NDUFA10 NEK6 NHP2 NIBAN2 NNMT NOC2L NONO NOP56 NOP58 NPEPPS NPM1 NQO1 NRAS NRDC NSUN2 NUCLEOLIN NUDC NUDT5 NUP155 OLA1 OTUB1 P3H1 P4HA1 P4HB PA2G4 PABPC1 PAFAH1B3 PAICS PALLD PARK7 PARP1 PARP4 PARP9 PBXIP1 PCBP1 PCBP2 PCNA PDCD6IP PDE5A PDIA3 PDIA4 PDIA6 PDS5B PEA15 PEBP1 PEPD PFKL PFKP PFN1 PFN2 PGAM5 PGK1 PGLS PGM1 PHGDH PKM PLA2G4A PLEC PLIN3 PLOD2 PLS3 PMVK POF1B PPIB PPP2R1A PRDX1 PRDX2 PRDX4 PRDX5 PRDX6 PRKAR1A PRKCSH PRKDC PRPF6 PSMA1 PSMA2 PSMA3 PSMA4 PSMA5 PSMA6 PSMA7 PSMB1 PSMB2 PSMB4 PSMB5 PSMB6 PSMB7 PSMB8 PSMC5 PSMD1 PSMD11 PSMD2 PSMD3 PSME1 PSME2 PSME3 PTGES3 PTGR1 RAB11B RAB1A RAB5C RAB7A RACK1 RALY RAN RANBP1 RAP1B RARS1 RBM12B RBM28 RBM4 RDX RHEB RHOC RNH1 RNPEP ROCK2 RPF2 RPL10 RPL10A RPL11 RPL13 RPL13A RPL14 RPL15 RPL17 RPL18 RPL18A RPL19 RPL22 RPL23 RPL24 RPL26L1 RPL27 RPL3 RPL30 RPL31 RPL35A RPL4 RPL5 RPL6 RPL7 RPL7A RPL7L1 RPL8 RPL9 RPLP0 RPN1 RPS10 RPS11 RPS13 RPS14 RPS15A RPS16 RPS18 RPS19 RPS2 RPS20 RPS24 RPS25 RPS27 RPS3 RPS4X RPS5 RPS6 RPS7 RPS8 RPS9 RPSA RRBP1 RSL1D1 RSU1 RTCB RTN4 S100A11 S100A7 S100A8 S100A9 SAFB SAR1A SBDS SEC23A SEC31A SEC61A1 SEC63 SEPTIN11 SEPTIN7 SEPTIN9 SERPINB3 SERPINB5 SERPINB6 SERPINH1 SET SF3A1 SF3B1 SFN SFPQ SFXN3 SH3BGRL SH3GLB1 SLC16A1 SLC25A1 SLC25A10 SLC25A11 SLC25A13 SLC25A3 SLC25A5 SLC25A6 SMARCA5 SMC2 SMC4 SND1 SNX1 SNX3 SNX9 SOD1 SPRR2B SRM SRPRB SRSF1 SRSF3 SSB SSRP1 ST13 STAT1 STAT3 STBD1 STIP1 STMN1 STOM STUB1 SUB1 SUGP2 SUN1 SUN2 SUPT16H SURF4 SYNCRIP TAGLN TAGLN2 TALDO1 TARDBP TARS1 TBCB TBL2 TCP1 TECR TGFBI TGM3 TKT TLN1 TMCO1 TMEM33 TNC TNPO1 TNPO3 TNS3 TOP1 TOP2A TOP2B TPI1 TPM3 TPR TPT1 TRAM1 TRIM28 TTLL12 TUBA1B TUBA4A TUBB TUBB2B TUBB3 TUBB4B TUFM TXN TXNRD1 TYMS UACA UBA1 UBA52 UBA6 UBE2K UBE2L3 UBE2M UBE2N UBE2V2 UBTF UCHL1 UGGT1 UGP2 UHRF1 UPF1 USO1 USP5 VARS1 VCL VCP VDAC2 VDAC3 VIM VPS35 VRK1 WARS1 WDR1 XPNPEP1 XPO1 XPO5 XRCC5 XRCC6 YARS1 YWHAB YWHAE YWHAG YWHAH YWHAQ YWHAZ ZC3HAV1 ZYX

Column: pone.0049021.s004.xlsx-SH-SY5Y-Gene_Symbol
Genes (555): AATF ABCD3 ACLY ACOT7 ACP1 ACTN1 ACTR3 ADAR AGK AHCY AHSA1 AK1 AKR1B1 ALB ALDOA ANP32B ANP32E ANXA5 AP1B1 AP3D1 APEX1 ARF1 ARF4 ARHGDIA ARL3 ARPC4 ASNS ATAD3A ATIC ATP5F1A ATP5F1B ATP5MF ATRX ATXN2L BAZ1B BLVRA BRIX1 BYSL CAD CALR CAND1 CCAR2 CCT2 CCT3 CCT4 CCT5 CCT6A CCT7 CCT8 CDC42 CDC5L CDK11A CEBPZ CENPV CFL1 CHD4 CIRBP CKB CLTC COIL COPA COPB1 COPB2 CPNE1 CPT1A CRMP1 CRNKL1 CS CSE1L CYCS CYFIP1 DBN1 DCAF13 DCAKD DCTN1 DCX DDB1 DDOST DDX1 DDX10 DDX17 DDX18 DDX21 DDX24 DDX27 DDX31 DDX39A DDX3X DDX42 DDX5 DDX50 DDX52 DEK DHX15 DHX30 DHX9 DIS3 DKC1 DNM1L DNM2 DPM1 DPYSL2 DPYSL5 DUT DYNC1H1 EEF1A1 EEF1G EEF2 EFTUD2 EIF2AK2 EIF2S1 EIF3A EIF3B EIF3I EIF4A1 EIF4G1 EIF4G2 EIF5A EIF6 ELAVL1 ELAVL4 EML4 ENO1 ENO2 EPRS1 EXOSC10 FASN FBL FEN1 FKBP4 FKBP8 FLNA FSCN1 FTSJ3 FUBP1 FUBP3 FUS GANAB GAPDH GART GCN1 GDI2 GEMIN4 GLO1 GLRX3 GNL2 GNL3 GPI GRB2 GSTM3 GSTP1 GTF2I GTF3C1 GTF3C3 GTF3C5 GTPBP4 H1-10 H1-4 H1-5 H2AZ2 H2BC13 H2BC21 H3-7 HACD3 HDAC2 HDGF HDLBP HEATR1 HELLS HNRNPA0 HNRNPA1 HNRNPA2B1 HNRNPC HNRNPD HNRNPF HNRNPH1 HNRNPH2 HNRNPH3 HNRNPK HNRNPL HNRNPLL HNRNPM HNRNPR HNRNPU HP1BP3 HPF1 HPRT1 HSD17B10 HSP90AA1 HSP90AB1 HSP90B1 HSPA4 HSPA8 HSPA9 HSPB1 HSPBP1 HSPD1 HSPH1 HYOU1 IARS1 IDH2 IGF2BP3 ILF2 ILF3 INTS3 IPO4 IPO5 IPO7 IPO9 ISOC1 KHDRBS1 KHSRP KIF23 KIF5B KIF5C KIN KLC1 KPNA2 KPNB1 KRT1 KRT10 KRT2 KRT35 KRT5 KRT6C KRT85 KRT86 KRT9 LARS1 LAS1L LBR LDHA LDHB LIG3 LIMCH1 LMNB1 LRPPRC LRRC59 LSM2 LYAR MACROH2A1 MACROH2A2 MAD2L1 MAGED2 MAP1B MATR3 MCM2 MCM3 MCM4 MCM5 MCM6 MCM7 MDH1 MDH2 METTL13 MGST3 MKI67 MRE11 MSH2 MSH6 MSI1 MTAP MTHFD1 MYBBP1A MYEF2 MYH10 MYH9 MYO1B MYO1C NAP1L1 NARS1 NASP NAT10 NAXE NDUFA10 NGDN NIFK NKRF NOC2L NOC3L NOC4L NOL10 NOL6 NOL9 NOLC1 NONO NOP56 NOP58 NPEPPS NPM1 NSA2 NSUN2 NSUN5 NUCLEOLIN NUDT21 NUMA1 NUP155 NUP210 NUP93 NXF1 PABPC3 PAFAH1B2 PAICS PAK2 PARK7 PARP1 PCBP1 PCBP2 PDCD11 PDCD6IP PDIA3 PDIA6 PDS5B PEA15 PEBP1 PES1 PFAS PFKM PFKP PFN1 PFN2 PGD PGK1 PHB2 PHGDH PHOX2A PKM PLCG1 PMVK PPIB PPM1G PPP1CA PPP1R7 PPP2R1A PRAME PRDX1 PRDX2 PRDX5 PRDX6 PRKAR2B PRKCA PRKCSH PRKDC PRKRA PRPF31 PRPF6 PRPF8 PSIP1 PSMA2 PSMA6 PSMB1 PSMB3 PSMB5 PSMB6 PSMD1 PSMD2 PSME3 PTBP1 PTGES3 PUM3 PYGB RAB10 RAB7A RAC1 RAD50 RALY RAN RARS1 RBM12B RBM15 RBM28 RBM39 RBM4 RBMX RBP1 RCL1 RFC1 RHOC RNGTT RPA1 RPF2 RPL10 RPL10A RPL11 RPL12 RPL13 RPL13A RPL14 RPL15 RPL17 RPL18 RPL18A RPL22 RPL23 RPL24 RPL26L1 RPL27 RPL28 RPL3 RPL30 RPL31 RPL35A RPL36 RPL38 RPL4 RPL5 RPL6 RPL7 RPL7L1 RPL8 RPL9 RPLP0 RPN1 RPS10 RPS11 RPS13 RPS14 RPS15 RPS15A RPS16 RPS17 RPS18 RPS19 RPS2 RPS20 RPS23 RPS24 RPS25 RPS3 RPS3A RPS4X RPS6 RPS7 RPS8 RPS9 RPSA RRP1 RRP12 RRP1B RRP8 RRS1 RSL1D1 RUVBL1 RUVBL2 SAR1A SART1 SART3 SEC31A SEPTIN11 SET SF3A1 SF3B1 SF3B2 SF3B3 SFPQ SFXN3 SLC25A1 SLC25A10 SLC25A11 SLC25A13 SLC25A3 SLC25A4 SLC25A5 SLC25A6 SMARCA4 SMARCA5 SMARCC2 SMC1A SMC2 SMC3 SMC4 SMU1 SND1 SNRNP200 SNRPD1 SNRPD2 SOD1 SON SPAG9 SPTAN1 SPTBN1 SRM SRRM2 SRRT SRSF6 SRSF7 SSB SSRP1 STIP1 SUB1 SUPT16H SUPT5H SYNE2 TAGLN2 TARDBP TARS1 TCERG1 TCP1 TEX10 TFCP2 TKT TLN1 TMEM33 TMOD1 TNPO1 TOP1 TOP2A TOP2B TPI1 TPR TRIM28 TSN TTLL12 TUBA1A TUBA1B TUBB TUBB2B TUBB3 TUBB4B TUFM TYMS UBA1 UBAP2L UBE2D2 UBE2L3 UBE2N UBTF UCHL1 UHRF1 USP11 USP5 UTP11 VARS1 VBP1 VCP VDAC2 VDAC3 VIM VPS35 VRK1 WDR3 WDR46 XAB2 XPO1 XPO5 XRCC5 XRCC6 YKT6 YWHAB YWHAE YWHAG YWHAH YWHAQ YWHAZ ZNF512

Column: pone.0049021.s004.xlsx-Merged_PBS-S-Gene_Symbol
Genes (265): ACLY ACO1 ACO2 ACTN4 ACTR1A ACTR2 ACTR3 ADD1 AHCYL1 AHNAK AHNAK2 AHSA1 ALDH3A1 ALDOA ALDOC ANP32B ANXA1 ANXA7 AP1B1 AP1S1 AP3D1 ARCN1 ARHGAP17 ARPC1B ARPC2 ATP6V1A ATP6V1E1 ATXN2L BLVRB CALD1 CALR CALU CANX CAP1 CAPN1 CAPN2 CAPZA1 CARS1 CAST CBR1 CDC37 CFL2 CIRBP CLIC4 CMPK1 CNDP2 CNN2 COLGALT1 COPB1 COPG1 COPS7A COPZ1 COTL1 CRYAB CSRP1 CTTN CUL4A CYCS CYFIP1 DBNL DCLK1 DCTN1 DDB1 DDX42 DNM1L DNM2 DPYSL3 DPYSL5 DUT DYNC1I2 EEA1 EEF1B2 EEF1D EFHD2 EFTUD2 EIF3A EIF4B ELOB EML1 EML4 ENAH ENO2 ERAP1 ERP29 ESD ETF1 EZR FERMT2 FHL1 FKBP1A FKBP3 FKBP9 FLII FLNA FLNB FLNC FUBP1 FUS GANAB GCLC GDI1 GDI2 GLO1 GLRX3 GMFB GMPS GPI GPX4 GRB2 GSN GSPT1 GSR GSTO1 HDGF HK1 HK2 HMGB1 HPRT1 HSPA4 HUWE1 HYOU1 IDH1 KARS1 KYNU LAP3 LASP1 LGALS3 LIMCH1 LSM2 MAP1A MAP4 MAPK1 MAT2A MCM6 MDH1 MDH2 MIF MRE11 MSN MTAP MYDGF NACA NAMPT NANS NAP1L4 NASP NAXE NIBAN2 NRDC NUDC NUDT21 NUDT5 OTUB1 P3H1 P4HA1 P4HB PABPC1 PAK2 PALLD PARK7 PDCD6IP PDE5A PDIA3 PDIA4 PDIA6 PEA15 PEBP1 PEPD PFAS PFKP PGLS PGM1 PLA2G4A PLCG1 PLIN3 PLOD2 PLS3 PPP1R7 PRDX4 PRKAR1A PRKCSH PSMA1 PSMA2 PSMA3 PSMA5 PSMB4 PSMB5 PSMB6 PSMB7 PSMB8 PSMD1 PSMD11 PSMD3 PSME1 PSME2 PSME3 PTGR1 PYGB RAB11B RDX RNH1 RNPEP ROCK2 RPS15 RSU1 RTN4 SART3 SBDS SEC31A SEPTIN11 SEPTIN7 SEPTIN9 SERPINB6 SERPINH1 SET SF3A1 SF3B3 SH3BGRL SMARCC2 SNRPD2 SNX1 SNX9 SOD1 SPAG9 SPTAN1 SRP9 SRRT SSB ST13 STMN1 SUB1 SUPT5H TAGLN TAGLN2 TALDO1 TARS1 TBCB TCERG1 TKT TLN1 TPI1 TPM3 TPR TSN TUBA4A TXN TXNRD1 UBA6 UBAP2L UBE2K UBE2L3 UBE2N UBE2V2 UGGT1 UGP2 USO1 USP5 VBP1 VCL WARS1 XPNPEP1 YKT6 YWHAB YWHAH ZYX
